Paper: PMC7591515
Gene lists read by software from the paper's tables and supplementary files (Rummagene). Names were converted to human gene symbols, whatever the organism studied; row order is not kept.

Column: 41598_2020_Article_73747.nxml--Gene
Caption: KREMEN1, CD14 and NCR3. KREMEN1 and NCR3 are up-regulated and CD14 is down-regulated (Table **6**)  Results of multivariate logistic models: Odd ratios assess the association of gene expression with pN status and pT statuspN: pN + vs pN0CD14NCR3pT: pT4 vs pT1-3CD79A
Genes (17): CD19, CD3D, CD3E, CD3G, CD4, CD40, CD40LG, CD44, CD68, CD79A, CD79B, CD8A, CD8B, CEACAM8, FOXP3, NCAM1, NFKBIA
